Paper: PMC12483995
Gene lists read by software from the paper's tables and supplementary files (Rummagene). Names were converted to human gene symbols, whatever the organism studied; row order is not kept.

Column: fonc-15-1644881.nxml-Table_1-Gene
Genes (7): DPYD, XRCC1, GSTP1, MTHFR, EPCAM, NQO1, PIK3CA
